Source: Rummagene, which extracts columns of genes from supplementary tables. Genes are given as human symbols even where the study used another organism, and not in the table's order.

Genes (35): ATRIP, BLM, BOD1L1, BRCA1, BRCA2, BRIP1, ERCC4, EXO1, FAN1, FANCA, FANCB, FANCD2, FANCE, FANCF, FANCG, FANCI, FANCM, MLH1, MUS81, NBN, PALB2, PMS2, POLH, POLI, POLK, POLN, RAD50, RAD51, RAD51C, RBBP8, REV1, REV3L, SLX4, UBE2T, WDR48
Column: 41525_2017_32_MOESM13_ESM.xlsx-BLCA_alterations-Gene_name
Caption: pathway predicted by TOBI (Fig. 5a). In bladder cancer, TOBI predicted these variants in **11**  Supplementary Table 11

Genes (52): ATR, ATRIP, BLM, BRCA1, BRCA2, BRIP1, EME1, EME2, ERCC1, ERCC4, FAAP100, FAAP24, FAN1, FANCA, FANCB, FANCC, FANCD2, FANCE, FANCF, FANCG, FANCI, FANCL, FANCM, HES1, MAD2L2, MLH1, MUS81, PALB2, PMS2, POLH, POLI, POLK, POLN, RAD51, RAD51C, REV1, REV3L, RMI1, RMI2, RPA1, RPA2, RPA3, RPA4, SLX1A, SLX1B, SLX4, TELO2, TOP3A, TOP3B, UBE2T, USP1, WDR48
Column: 41525_2017_32_MOESM11_ESM.xlsx-Fanconi_Anemia_Pathway-modified_from_KEGG_http_www_genome_jp_kegg_pathway_map_map03460_html_and_http_www_genome_jp_dbget-bin_get_linkdb_-t_8_path_hsa03460
Caption: genes associated with autosomal dominant cancer-predisposition syndromes,24 or “AD genes” (listed in Supplementary Table **9**)  Supplementary Table 9

Genes (194): ABCA4, ABCD1, ABL2, ACSL6, AFDN, AKAP9, ALK, AMER1, APC, ARHGEF12, ARID1A, ARID2, ASXL1, ATIC, ATM, ATRX, AXIN2, BAP1, BCL6, BCL7A, BCL9, BCOR, BCR, BLM, BMPR1A, BRCA1, BRCA2, BRD3, BRD4, BRIP1, BUB1B, CAMTA1, CARD11, CARS1, CBL, CBLB, CCNE1, CD79A, CDH1, CDH11, CDK4, CDKN1A, CHEK2, CIC, CLTC, CLTCL1, CREBBP, CRLF2, CTNNB1, CYLD, DDX10, DDX5, DIS3L2, EGFR, EIF3H, EIF4A2, ELK4, ELL, EP300, ERBB2, ERCC4, ERCC5, ETV4, EXT2, EZH2, EZR, FANCA, FANCC, FANCD2, FANCM, FAP, FBXO11, FBXW7, FCRL4, FGFR1, FGFR2, FGFR3, FLNA, FLT3, FUS, GOLGA5, GPHN, HIP1, HNRNPA2B1, HOXB13, HSP90AB1, IDH1, IGF2R, ITK, JAK2, KAT6A, KDR, KIT, KLF6, LAMA5, LIFR, LPP, MALT1, MAML2, MEN1, MET, MITF, MLF1, MLH1, MLLT3, MRTFA, MSH6, NCOA1, NCOA2, NCOA4, NF1, NF2, NFE2L2, NFKB2, NIN, NOTCH1, NOTCH2, NSD1, NTRK3, NUMA1, NUP214, NUP98, P2RY8, PALLD, PBRM1, PCM1, PCSK7, PDGFRA, PDGFRB, PER1, PIK3CA, PINK1, PMS1, POLE, POT1, PPP2R1A, PRCC, PRDM1, PRDM16, PTCH1, PTPN11, RAB27A, RAF1, RAG1, RAG2, RANBP17, RB1, RBM15, RBM8A, RET, RHPN2, RPL35A, RPS19, RPS7, RTEL1, RUNX1, SBDS, SCN9A, SDHA, SDHAF2, SETD2, SF3B1, SFPQ, SH2B3, SHROOM2, SLC34A2, SMAD4, SOS1, SPECC1, SRGAP3, SUFU, SYK, TCF3, TCF7L1, TCL1A, TET1, TET2, TFRC, TGFBR2, THRAP3, TNFAIP3, TNFRSF17, TP53, TRIM33, TRIP11, TSC2, TSHR, TYK2, USP6, WRN, WT1, XPA, XRCC2, ZNF521
Column: 41525_2017_32_MOESM12_ESM.xlsx-SLG_counts_cancer_assoc-Gene
Caption: Table 9 associated with earlier age of diagnosis in any cancer type. Supplementary table **10**  Supplementary Table 10

Genes (578): ABCC1, ABCC5, ACVR1, ADAM19, ADAM29, ADAMTS17, ADAMTS19, ADAMTSL1, ADCY1, ADCY5, ADGRL3, ADRB2, AFAP1L2, AGRN, AGTR2, AKAP13, AKAP8, ALMS1, ALPK2, AMER1, ANK1, ANK2, ANK3, ANKRD50, ANKRD52, ARHGAP26, ARHGAP30, ARHGAP32, ARHGAP36, ARHGEF3, ART1, ASH1L, ASH2L, ASPHD1, ATM, ATP5MF-PTCD1, ATP7B, ATP9B, ATRX, AUTS2, BAIAP2L1, BASP1, BAZ2B, BCORL1, BDKRB1, BEND5, BLMH, BLTP1, BMPR1A, BOD1L1, BPNT2, BRAF, BRCA2, BTBD2, BTRC, C11orf24, C12orf60, C1QTNF1, C9orf57, CAB39L, CABIN1, CADPS, CALCR, CALHM3, CAMK2G, CASP10, CCDC136, CCDC167, CCDC180, CCDC81, CCDC9B, CD36, CD40LG, CD5, CD74, CDCA7L, CDH8, CDX4, CELSR2, CFAP100, CFAP126, CFAP69, CHFR, CIBAR1, CLCN4, CLDN9, CMYA5, CNOT12, CNPY4, COG6, COL13A1, COL4A4, COLGALT2, COPS9, COQ3, CORIN, CPNE6, CPT1B, CPXM1, CR2, CRB2, CSAD, CSF1, CSF1R, CSNK1E, CSTF2T, CTCF, CWH43, CXCR1, CXorf66, CYFIP2, CYP2S1, CYSLTR1, DARS1, DCAF12L1, DDR1, DDX20, DDX46, DHRS3, DHX40, DLGAP1, DMAP1, DMBT1, DMD, DNAH5, DNAJC8, DOP1A, DOP1B, DPP4, DRD5, DSCAM, DSG1, DSP, DTX4, DUOX1, DUOX2, DVL2, EDC4, EGFR, EHD2, EHD4, EIF2S3, EIF4G1, ELMO1, ELMO3, EMC3, EMILIN2, ENDOD1, ENG, EOLA2, EPHA3, EPOP, ERBB2, ERN2, FAM149B1, FAM171A1, FAM184A, FAM186A, FAM199X, FAM221B, FAM222B, FAM9C, FBN1, FBP1, FBXO16, FBXO43, FBXO6, FCAMR, FCHO1, FFAR2, FGA, FGD5, FGFR4, FHOD3, FKBP9, FLG, FLG2, FLI1, FLNA, FLNC, FLRT2, FNDC1, FOXF1, FPR2, FRY, FSTL5, G6PC1, GALM, GALNT2, GALNT8, GALR2, GASK1A, GC, GDAP1L1, GFOD2, GJB3, GNA14, GNAT3, GORASP1, GPC1, GPC4, GPR179, GPR63, GPRIN2, GSDME, GSN, GUCY1A1, H1-5, H3-3A, H3C2, H4C9, HACE1, HACL1, HCN1, HDGFL2, HEATR5B, HEATR9, HEPH, HIP1, HIPK1, HPSE, HPX, HROB, HSPBP1, HTT, IDH1, IDH2, IFIT3, IFT38, IL12B, IL12RB2, IL15RA, IL20, IL2RG, INO80, INPP4A, INPP5D, IPO13, ITGA3, ITIH2, ITIH3, ITK, ITPR1, ITPR2, JCAD, KANSL3, KCNS3, KCNT1, KCNU1, KIAA1217, KIAA1958, KIF17, KIF1A, KIF20A, KIF3C, KLHDC8B, KLHL13, KLHL29, KLHL31, KRI1, KRIT1, KRT17, KRT31, KRT6A, LAMA3, LGI3, LIG3, LIMCH1, LIMK2, LMO7, LRP1, LRP11, LRP1B, LRP4, LRRC34, LRRC4, LRRIQ1, LYST, MAGEC1, MAP1B, MAP3K1, MAP4K4, MBP, MCM3AP, MCM5, MDM2, MEF2D, MEGF11, MET, MFGE8, MINDY4, MKI67, MMP10, MMP15, MMRN1, MORF4L2, MPDZ, MRPL55, MRPS5, MRS2, MRTFB, MSH6, MTBP, MTHFR, MUC15, MUSK, MYBPC3, MYH15, MYH9, MYO1B, MYO1H, N4BP1, NCBP1, NCF2, NCKAP5, NCKAP5L, NCOA2, NDST4, NEB, NFAM1, NFXL1, NHSL2, NIBAN2, NIT1, NLRC4, NLRP11, NLRP4, NOL6, NOS1, NPHP3, NPNT, NSF, NSMAF, NUCB2, NUMA1, NUTM1, NXPE4, OAS2, OLFM3, OPCML, OPHN1, OPN1LW, OR10H4, OR13C5, OR2G2, OR2L13, OR2T33, OR2Y1, OR4A16, OR4D6, OR51L1, OR52N5, OR52R1, OR56A4, OR5K2, OR6C1, OR8J1, OSGIN2, OTOP3, OTUD6A, PABPC1, PARP12, PARP2, PATL2, PCDH1, PCDH15, PCDHGA1, PCDHGB2, PDHA2, PDZD2, PER3, PEX11G, PF4, PGBD5, PHACTR1, PHIP, PHLDA1, PHLPP1, PIK3CA, PKN2, PLA2G6, PLAAT5, PLCG2, PLK3, PLXNB1, PNPLA7, POMGNT1, PPA2, PPAN, PPAN-P2RY11, PPM1D, PPP1R12B, PPP1R14A, PPP1R9A, PRAMEF2, PRICKLE2, PRMT2IP, PRR23B, PRSS21, PTCD1, PTPRT, PTRHD1, PUM2, PXDN, RAP1GAP2, RASGRF2, RAVER1, RBM20, RBPJL, RELN, REM2, RFT1, RFX4, RHPN2, RIMS2, ROR1, RORC, RPRD2, RRH, RRP12, RRP9, RSAD1, RTL6, RXFP2, RYR1, SALL3, SCAF1, SCAND3, SCEL, SCN5A, SDR16C5, SEC14L5, SECISBP2, SELENBP1, SENP8, SERPINB12, SERPINB13, SETD2, SETDB1, SFMBT2, SGCD, SH2B3, SHC1, SHLD3, SHROOM4, SHTN1, SIGLEC7, SIGLEC8, SLC14A1, SLC16A9, SLC22A15, SLC25A43, SLC26A11, SLC32A1, SLC39A13, SLC46A2, SLC4A10, SLC51B, SLC6A2, SLC71A2, SLCO2B1, SLFN12L, SLIT1, SMG1, SMG6, SMPD1, SMPD4, SMURF1, SNCAIP, SNX29, SOAT1, SORCS2, SOX13, SPAG17, SPATA31D1, SPINK5, SPOPL, SPTBN4, SPTLC3, SREK1, STAB2, STMN4, SULT1E1, SUPT6H, SYNE2, SYNM, SYT10, SYT12, TACC2, TACR1, TAF4, TANGO6, TCHH, TCHHL1, TDP1, TDRD12, TEAD2, TEX13B, THNSL2, THSD1, THSD7A, TIA1, TIMP2, TLR4, TLR7, TM9SF1, TMBIM4, TMEM126B, TMEM131, TMEM132A, TMEM132E, TMEM161A, TMEM87A, TNIP2, TNRC18, TOP6BL, TP53, TP53TG5, TRANK1, TRAPPC9, TRIML1, TRPV6, TTC39A, TTC7B, TTLL11, TTLL6, TTN, TUBE1, TUBGCP6, TUT4, TUT7, UBXN6, UGGT1, UGT1A8, ULK1, UMOD, UNC13A, UROC1, USP46, USP7, VASP, VAV2, VEGFD, VIL1, VIM, VPS29, VSIG10, WDFY4, WDR17, WNK3, WNT9A, WRAP73, WSCD2, XAB2, XPO7, YES1, YIPF5, YTHDF2, YY1, ZBTB8B, ZC2HC1C, ZEB2, ZMYM3, ZNF155, ZNF195, ZNF236, ZNF266, ZNF430, ZNF496, ZNF527, ZNF541, ZNF557, ZNF652, ZNF727, ZNF737, ZNF831, ZNRF4, ZSWIM6
Column: 41525_2017_32_MOESM8_ESM.xlsx-Ped_Glioma-gene_name
Caption: compared TOBI’s somatic classifications to published somatic calls from tumor-normal analysis of test set cases,3–**6**  Supplementary Table 6

Paper: PMC5677944
